Paper: PMC8865844
Gene lists read by software from the paper's tables and supplementary files (Rummagene). Names were converted to human gene symbols, whatever the organism studied; row order is not kept.

Column: elife-69745-supp6.xlsx-T3-96_Plate_Position
Caption: Metadata for spatial transcriptomics dataset T1–3.Excel sheets containing sampling information, sequencing library pooling scheme, and metadata such as grid coordinates and sequencing depth per grid. Sequencing depth is provided as the number of total reads per grid
Genes (26): ACKR2, ARHGEF15, ATP5PF, BAG6, C2, C3, C4A, C5, C6, C6orf47, C7, CD80, CLIC1, DIO2, DIO3, F2, F3, F5, F7, GPANK1, HMX1, MAB21L3, MSH5, PLEKHM1, RLN2, TWF1
